Paper: PMC10242439
Source: Rummagene, which extracts columns of genes from supplementary tables. Genes are given as human symbols even where the study used another organism, and not in the table's order.

Column: mmc4.xls-Table_S5-Feature_Name
Caption: lists of enriched genes near the fibroblast and macrophage archetypes can be found in **Tables S3**  Table S3. Genes enriched toward lung fibroblast archetypes, related to Figure 5
Genes (1177): A2M, ABCA6, ABCA8, ABCC1, ABHD3, ABI1, ABI2, ABI3BP, ABL1, ABL2, ABLIM1, ABTB2, ACAT1, ACTB, ACTG1, ACYP2, ADAM9, ADAMTS1, ADAMTS2, ADAMTS4, ADARB1, ADD3, ADGRE3, ADH1B, ADH5, ADK, ADM, AGAP1, AGAP3, AKAP12, AKAP13, AKAP19, AKAP9, AKR1C1, AKR1C2, AKT3, ALCAM, ALDH1A1, AMBRA1, ANGPT1, ANKRD17, ANO6, ANTXR1, ANXA1, ANXA2, ANXA5, ANXA6, AOC3, AOPEP, AOX1, AP2S1, APBB2, APOO, APP, ARF6, ARFGAP3, ARHGAP17, ARHGAP21, ARHGAP42, ARHGAP6, ARID1B, ARID2, ARID4B, ARIH1, ARL15, ARL2, ARL6IP5, ARL8B, ARMC9, ARPC5, ASAP1, ASAP3, ASXL1, ATF3, ATF4, ATF6, ATOX1, ATP13A3, ATP2B4, ATP5F1A, ATP5F1B, ATP5F1E, ATP5IF1, ATP5MG, ATP5MJ, ATP5MK, ATP5PD, ATP5PF, ATP6V0E1, ATP6V1F, ATRAID, ATRX, ATXN1, ATXN10, ATXN2, AUTS2, AVL9, AXL, B2M, B4GALT5, BABAM2, BACH2, BAIAP2L1, BAZ1A, BAZ2B, BCAR3, BCAS4, BCL2L14, BGN, BICD1, BLVRB, BMAL1, BMERB1, BMPR2, BNC2, BRAF, BRD4, BRK1, BSG, C1R, C1RL, C2orf68, C3, C7, CAB39, CACNA1C, CACNA1D, CACNA2D1, CACNB2, CACNB4, CACYBP, CALCOCO2, CALD1, CALM1, CALU, CAPZB, CARMIL1, CASK, CAV1, CAVIN1, CAVIN3, CBLB, CBR4, CBX3, CCBE1, CCDC102B, CCDC80, CCL2, CCN2, CCN5, CCNL1, CCNY, CCSER1, CCT3, CD151, CD248, CD44, CD59, CD63, CD81, CD99, CDC27, CDC42BPA, CDC42EP4, CDH11, CDH13, CDK13, CDK14, CDK17, CDKAL1, CDKN1A, CEBPB, CELF1, CELF2, CEP112, CFL1, CHCHD3, CHD1, CHD2, CHD9, CHIC2, CHMP4B, CHPT1, CHRDL1, CHSY1, CHURC1, CITED2, CLASP1, CLIC4, CLIP1, CLIP4, CLMP, CLTA, CLTB, CLU, CLVS1, CNTN4, COG5, COL1A1, COL3A1, COL5A1, COPS2, COPS9, COX5B, COX6C, COX7A1, COX7B, COX7C, COX8A, COXFA4, CPD, CPE, CREB5, CREBL2, CRIP1, CRISPLD2, CRYAB, CSRNP1, CSRP1, CSTB, CTNNA1, CTSC, CTSH, CTSL, CUL4A, CUL5, CUX1, CXCL2, CXCL3, CXCL8, CYB5A, CYBRD1, CYCS, CYP1B1, CYP4B1, CYP7B1, DAPK1, DBI, DCAF6, DCN, DDAH2, DDX21, DDX3X, DECR1, DENND2A, DENND4A, DENND5A, DEPP1, DGKI, DHRS3, DICER1, DIP2B, DIP2C, DKK3, DLC1, DLG1, DLG2, DMD, DNAJB1, DNAJB6, DNAJC1, DNM1, DNMT1, DOCK1, DOCK4, DOK5, DPM1, DPYSL3, DRG1, DST, DTWD2, DYM, DYNLL1, DYNLRB1, DYRK1A, EBF1, ECHDC2, ECHS1, EEA1, EEF1A1, EEF1G, EEF2K, EFEMP1, EFNA5, EGFR, EGR1, EIF1, EIF1B, EIF3J, EIF3L, EIF4A2, EIF4E, EIF4G3, EIF5B, ELF1, ELF2, ELK3, ELL, ELL2, ELMO1, ELN, ELOB, ELOC, ELOVL5, EMILIN1, EMILIN2, EMP1, EMP2, EMP3, ENAH, ENO1, EPB41L2, EPB41L3, ERC1, ERH, ERI2, ESYT2, ETF1, ETS1, EVI5, EWSR1, EXOC6B, EXT1, FAF1, FAM177B, FAM3C, FAXDC2, FBLN5, FBN1, FBXL20, FBXL7, FBXO11, FCHO2, FER, FERMT2, FGF14, FGF7, FGFR1, FHL1, FIBIN, FKBP1C, FKBP2, FKBP5, FKBP9, FLNB, FLRT2, FMNL2, FMO2, FN1, FNDC3A, FNDC3B, FNIP2, FOSB, FOSL1, FOSL2, FOXN3, FOXP1, FRMD4B, FRS2, FSTL1, FTH1, FUS, FXYD1, FYN, G3BP1, GAB2, GADD45A, GADD45B, GALNT15, GALNT17, GALNT2, GAPDH, GAREM1, GAS1, GAS7, GATA6, GBE1, GBF1, GCLM, GEM, GFPT2, GLI3, GLIS3, GLRX, GLUL, GNAQ, GNB1, GNG11, GNG12, GNG5, GNL1, GNL3, GOLGA4, GPBP1, GPC3, GPC6, GPCPD1, GPHN, GPM6B, GPNMB, GPX1, GPX3, GPX4, GRB10, GRK5, GRPEL1, GSE1, GSK3B, GSTP1, GTPBP4, GYPC, H2AJ, H2AZ1, H3-3B, HAS1, HEG1, HGSNAT, HIF1A, HIF3A, HINT1, HIP1, HIPK2, HIPK3, HIVEP3, HLA-A, HLA-B, HLA-C, HLA-E, HMGA1, HMOX1, HNRNPA0, HNRNPA2B1, HNRNPC, HNRNPM, HNRNPU, HSD11B1, HSP90AA1, HSP90AB1, HSP90B1, HSPA12A, HSPA1A, HSPA1B, HSPB8, HSPD1, HSPE1, HSPG2, HTRA3, HYCC1, ID2, IFI27, IFITM2, IFITM3, IGF2BP2, IGF2R, IGFBP4, IGFBP6, IL16, IL1R1, IL32, IL33, IL6, IL6ST, IMMP2L, INMT, INPP4B, INTS6, IPO7, IRF1, ISCU, ITCH, ITGA1, ITGAV, ITGB1, ITM2B, ITPR1, JAM3, JMJD1C, JUN, JUNB, JUND, KANK1, KANSL1, KAZN, KCMF1, KDM2A, KDM6A, KIAA1328, KIF13A, KIF1B, KLF10, KLF12, KLF2, KLF4, KLF6, KLF9, KMT2C, KMT2E, KRTCAP2, KTN1, LAMB1, LAMC1, LAMP1, LAPTM4A, LARGE1, LARP4B, LBH, LDHA, LDLR, LEPROT, LGALS1, LGALS3BP, LHFPL2, LHFPL6, LIMA1, LIMCH1, LIMD1, LITAF, LMAN2, LMCD1, LOX, LRRC59, LRRFIP1, LRRFIP2, LSAMP, LTBP1, LTBP4, LUC7L3, LUM, MACF1, MAGI2, MAGI3, MAMDC2, MAML2, MAN1A1, MAN1A2, MAN2A1, MANF, MAP1B, MAP1LC3B, MAP2K3, MAP3K20, MAP3K8, MAP4, MAP4K4, MAP4K5, MAPK1, MAPKAPK2, MAST4, MB21D2, MBD5, MBNL1, MBNL2, MEAF6, MECOM, MED13L, MEDAG, MEF2A, MEIS1, MFAP4, MFAP5, MFGE8, MFHAS1, MGST1, MGST3, MICOS10, MICOS10-NBL1, MIDN, MKLN1, MLLT10, MLXIP, MMP14, MMP2, MON2, MORF4L1, MPDZ, MPZL1, MRPL54, MRPL57, MRTFA, MSN, MT-ATP6, MT-CO2, MT-CYB, MT-ND1, MT-ND2, MT-ND3, MT-ND4L, MT1A, MT1E, MT1M, MT1X, MT2A, MTHFD1L, MTHFD2, MYC, MYCBP2, MYH10, MYL12A, MYL12B, MYL9, MYLK, MYO10, MYO1D, MYO9A, MYO9B, N4BP2L2, NAA38, NAMPT, NAP1L1, NAV1, NAV2, NAV3, NBEAL1, NBPF14, NBPF15, NBPF26, NBPF9, NCAM2, NCKAP1, NCOA2, NCOA3, NDRG1, NDUFA1, NDUFA13, NDUFB6, NDUFB7, NDUFC2-KCTD14, NDUFS4, NEBL, NEGR1, NEK7, NEXN, NF1, NFATC2, NFIA, NFIL3, NFKB1, NFKBIA, NHSL1, NID1, NINJ1, NLGN1, NME1-NME2, NMT1, NNMT, NOP16, NOP58, NOX4, NPAS2, NPEPPS, NPIPB3, NPIPB4, NPIPB5, NPM1, NRP1, NUCKS1, NUCLEOLIN, NUDT3, NUMB, NUP153, NUP98, NUPR1, OAZ1, OGA, OGN, OLFML3, OOEP, OPHN1, OSBPL8, OTUD4, OXR1, PABPC1, PABPC4, PAFAH1B1, PALLD, PALM2AKAP2, PALS1, PAN3, PAPPA, PAPSS2, PARD3, PARD3B, PARK7, PBX1, PCBP3, PCNX2, PCOLCE, PCOLCE2, PCSK5, PDE4D, PDE4DIP, PDE8A, PDGFRL, PDK4, PDLIM2, PDLIM4, PDLIM5, PDPN, PDS5A, PDSS2, PDXDC1, PDZRN3, PDZRN4, PEAK1, PEBP1, PEDS1-UBE2V1, PER1, PFDN2, PFDN5, PFN1, PGAM1, PGM3, PGRMC1, PHACTR2, PHGDH, PHLPP1, PHPT1, PIAS1, PIBF1, PICALM, PID1, PIEZO2, PIK3R1, PIM1, PIN4, PIP4K2A, PITPNA, PKIG, PKM, PKP4, PLAUR, PLCB1, PLEKHA5, PLEKHA6, PLEKHA7, PLIN2, PLOD2, PLP2, PLXDC2, PLXNA2, PMP22, PNRC1, POLD4, POLR2J3, POLR2L, POMP, PPARD, PPIA, PPIG, PPM1G, PPP1R12A, PPP1R15A, PPP2R2A, PPP3CA, PPP3CC, PRDM2, PRDX5, PRDX6, PRELP, PRKAG2, PRKCA, PRKCE, PRKG1, PROCR, PRPF40A, PRRC2B, PRRX1, PSD3, PSMA4, PSMA7, PSMB1, PSMB6, PSMC5, PSMD12, PSMD8, PSME4, PTCD1, PTGDS, PTGES3, PTGIS, PTK2, PTMS, PTPN1, PTPN13, PTPRM, PTX3, PUM2, QKI, QSOX1, RABAC1, RABGGTB, RAC1, RACK1, RAI14, RALY, RARRES1, RARRES2, RASA2, RASAL2, RASGEF1B, RBFOX2, RBM6, RBMS1, RBPJ, RBX1, RCC1, RELB, RERE, REV3L, REXO2, RGCC, RGPD5, RHEB, RHOA, RHOB, RHOC, RIN2, RIPK2, RNASEH2C, RND3, RNF149, RNF181, RNF216, ROBO1, ROBO2, ROCK1, ROCK2, ROR2, RORA, RPL10, RPL10A, RPL12, RPL13, RPL13A, RPL14, RPL15, RPL17-C18orf32, RPL18, RPL19, RPL21, RPL22L1, RPL23, RPL23A, RPL24, RPL27, RPL27A, RPL28, RPL29, RPL3, RPL30, RPL34, RPL35A, RPL36, RPL37, RPL37A, RPL38, RPL39, RPL4, RPL41, RPL5, RPL7, RPLP0, RPLP1, RPLP2, RPN2, RPS11, RPS12, RPS15A, RPS16, RPS17, RPS18, RPS19, RPS20, RPS21, RPS23, RPS24, RPS26, RPS27, RPS27L, RPS28, RPS29, RPS3, RPS3A, RPS4X, RPS5, RPS6KA3, RPS8, RPS9, RPSA, RRAGA, RSL24D1, RSRC1, RSU1, RUFY3, RUNX1, RUSC2, RYBP, RYR2, S100A10, S100A13, S100A16, S100A6, SAMD4A, SAMHD1, SAP18, SAT1, SBF2, SCARA5, SCN7A, SCPEP1, SDC2, SDCBP, SDCCAG8, SDF4, SDK1, SEC11A, SEC22B, SEC24D, SEC31A, SEC61A1, SEC61G, SEC62, SELENOM, SEMA3C, SEMA4A, SENP6, SERBP1, SERP1, SERPINE1, SERPINF1, SERPING1, SERPINH1, SESTD1, SETBP1, SETD5, SFRP2, SFRP4, SH3BGRL3, SH3D19, SH3GLB1, SH3PXD2A, SH3PXD2B, SHOC2, SIK3, SIL1, SKAP2, SKP1, SLC16A1, SLC25A13, SLC2A3, SLC35F1, SLC39A14, SLC40A1, SLC44A1, SLC4A7, SLC71A2, SLC9A9, SLIT2, SLIT3, SLPI, SMAD3, SMARCA2, SMC5, SMCHD1, SMG1, SMG6, SMIM14, SMS, SMURF2, SND1, SNED1, SNRPB, SNRPB2, SNTB2, SNU13, SNX29, SNX9, SOAT1, SOCS3, SOD2, SOD3, SOX4, SPACA6, SPAG9, SPARC, SPCS1, SPCS2, SPECC1L, SPHK1, SPIDR, SPOCK1, SPON1, SPSB1, SPTBN1, SREBF2, SRGAP1, SRGAP2, SRGAP2C, SRGN, SRPK2, SRPRB, SRPX2, SRSF10, SRSF11, SRSF5, SSBP2, SSH2, STAG1, STARD13, STAT3, STEAP1B, STK3, STK39, STMP1, STOM, STX8, STXBP3, STXBP5, SUB1, SULF1, SVEP1, SVIL, SYN3, SYNE1, TACC1, TANC1, TAOK1, TAX1BP3, TBC1D12, TBC1D5, TBCA, TBX5, TCEAL4, TCEAL9, TCF12, TEAD1, TENT2, TGFBR3, TGM2, THBS1, THBS2, TIMP1, TIMP2, TIMP3, TIPARP, TJP2, TLK2, TLN1, TM2D1, TMA7, TMEM120B, TMEM14C, TMEM165, TMEM167A, TMEM176B, TMEM230, TMEM59, TMSB4X, TMT1A, TMTC1, TNFAIP3, TNFAIP6, TNFRSF12A, TNKS, TNKS2, TNPO1, TNRC6B, TNS1, TOMM20, TOP1, TPM1, TPM2, TPM4, TPST1, TRAF3, TRAK1, TRIM33, TRIM44, TRIO, TRIP10, TRMT112, TRPM7, TSC22D1, TSC22D2, TSC22D3, TSHZ2, TSPAN4, TSPAN9, TSPO, TTC28, TUBA1A, TUBB, TUBB4B, TULP4, TWIST2, TXN, TXNIP, TXNRD1, UACA, UAP1, UBA52, UBAP1, UBE2D3, UBE2E2, UBE2F, UBE2K, UBE2L3, UBE2N, UBE2R2, UBL3, UBL5, UBR1, UBR5, UCK2, UFC1, UFM1, UGCG, UNC5C, UQCR10, UQCRQ, URGCP-MRPS24, USP15, USP32, USP34, USP4, USP47, USP53, USP8, USP9X, UST, UTP11, UTRN, VASN, VAV2, VDAC1, VEGFD, VGLL3, VIM, VMP1, VPS13B, VSIR, WAC, WDFY1, WDFY2, WDFY3, WDR43, WNK1, WSB1, WTAP, WWC2, WWTR1, XPO4, XPO5, XYLT1, YAP1, YBX1, YBX3, YWHAE, YWHAG, ZBTB20, ZCCHC7, ZEB2, ZFAND3, ZFAND5, ZFP36, ZFP36L1, ZFP36L2, ZFPM2, ZHX2, ZHX3, ZMYM2, ZNF280D, ZNF638, ZNF704, ZNRF2, ZSWIM6, ZYX

Column: mmc5.xls-Table_S6-Feature_Name
Caption: genes near the fibroblast and macrophage archetypes can be found in Tables S3 and **S4**  Table S4. Genes enriched toward lung macrophage archetypes, related to Figure 5
Genes (1298): AAK1, ABCA1, ABCG1, ABHD2, ABHD5, ABI1, ABL2, ABR, ABRACL, ACAP2, ACER3, ACOT9, ACP5, ACSL1, ACSL3, ACSL4, ACTB, ACTG1, ACTN1, ACTN4, ACTR2, ADAM17, ADAM9, ADGRE2, ADGRE5, ADIPOR2, ADK, ADPGK, AFF1, AFF4, AGFG1, AGO2, AGPAT2, AGPAT4, AGTPBP1, AHCTF1, AHNAK, AIF1, AKAP13, AKIRIN2, AKR1A1, ALDH1A2, ALDH2, ALDOA, ALOX5, ALOX5AP, AMBRA1, AMZ1, ANAPC11, ANAPC16, ANKHD1, ANKRD10, ANKRD11, ANKRD28, ANKRD44, ANKS1A, ANKUB1, ANPEP, ANXA11, ANXA2, ANXA5, AP1S2, AP2M1, AP2S1, APOC1, APOE, APRT, ARAP1, ARB2A, AREG, ARF4, ARF6, ARFGAP3, ARHGAP10, ARHGAP15, ARHGAP18, ARHGAP26, ARHGDIB, ARID1B, ARID4B, ARID5B, ARIH1, ARL10, ARL4A, ARL8B, ARLN, ARMC8, ARMC9, ARMH3, ARMH4, ARPC2, ARPC5, ARSG, ASAH1, ASAP1, ASGR1, ASH1L, ATF4, ATF6, ATG10, ATG7, ATOX1, ATP13A3, ATP1B3, ATP2A2, ATP2B1, ATP2C1, ATP5F1B, ATP5F1C, ATP5F1D, ATP5F1E, ATP5IF1, ATP5MC1, ATP5MC2, ATP5MC3, ATP5ME, ATP5MG, ATP5MJ, ATP5MK, ATP5PB, ATP5PD, ATP5PF, ATP6AP1, ATP6V0B, ATP6V0D1, ATP6V0E1, ATP6V1F, ATP6V1G1, ATXN1, AURKAIP1, AVPI1, B2M, B4GALT1, B4GALT5, BACH1, BAIAP2L1, BASP1, BAX, BBLN, BCAP31, BCAS3, BCAS4, BCAT1, BCL2A1, BCL2L14, BIRC6, BLVRB, BOLA2B, BRD4, BRI3, BRK1, BSG, BST2, BTAF1, BTBD9, BTF3, C19orf53, C1QA, C1QB, C1QC, C1orf162, C6orf62, C9orf72, CAB39, CALM1, CALM3, CAMK2D, CANX, CAPG, CAPNS1, CAPZA1, CAPZA2, CARD16, CAST, CCDC200, CCDC91, CCNH, CCNI, CCNL1, CCNT2, CCNY, CCSER1, CD163, CD164, CD300E, CD37, CD44, CD52, CD55, CD58, CD63, CD74, CD81, CD83, CD86, CD9, CDC42, CDC42BPB, CDC42SE2, CDH23, CDK13, CDK14, CDK17, CDKAL1, CDV3, CEBPD, CELF1, CEP128, CEP170, CFD, CFL1, CFLAR, CHCHD10, CHCHD2, CHCHD3, CHD1, CHD9, CHKA, CHMP4B, CHN2, CHP1, CHST11, CHSY1, CIAO2A, CIAO2B, CIB1, CIRBP, CITED2, CLASP1, CLASP2, CLINT1, CLIP1, CLTA, CLVS1, CMIP, CMSS1, CNOT2, COG5, COLEC11, COLEC12, COMMD1, COMMD6, COMT, COP1, COPA, COPE, COPS9, CORIN, CORO1A, CORO1C, COTL1, COX17, COX4I1, COX5A, COX5B, COX6A1, COX6B1, COX6C, COX7A2, COX7B, COX7C, COX8A, COXFA4, CPNE8, CREG1, CRIP1, CSDE1, CSF2RA, CSGALNACT2, CSNK1A1, CST3, CSTA, CSTB, CTNNA1, CTNNBL1, CTSB, CTSC, CTSH, CTSL, CTSZ, CUX1, CXCL16, CXCL3, CYBA, CYCS, CYFIP1, CYP27A1, CYRIA, CYRIB, CYSTM1, CYTH1, CYTIP, DAD1, DAGLB, DBI, DBT, DDAH2, DDX17, DDX21, DECR1, DENND4A, DENND4C, DENND5A, DGKI, DHRSX, DIAPH2, DIP2B, DMXL2, DNAAF9, DNAJC1, DNAJC25-GNG10, DNAJC3, DNM2, DNMBP, DOCK10, DOCK11, DOCK2, DOCK4, DOCK5, DOCK8, DPYD, DSE, DST, DTWD2, DUSP1, DUSP23, DYM, DYNLL1, DYNLRB1, DYRK1A, EDF1, EEF1A1, EEF1B2, EEF1G, EEF2, EEIG2, EEPD1, EIF1, EIF2S3, EIF3E, EIF3F, EIF3H, EIF3K, EIF3L, EIF4E, EIF4EBP1, EIF4G2, EIF4G3, EIF5, EIF5A, ELF1, ELF2, ELL, ELL2, ELMO1, ELOB, ELOC, EMILIN2, EML4, EMP3, ENG, ENO1, ENSA, ENY2, EP300, EPAS1, EPB41L3, EPB42, ERBIN, EREG, ERH, ERP44, ESYT2, ETF1, ETV6, EVI2B, EXOC4, EXT1, FABP4, FABP5, FAF1, FAM107B, FAM13B, FAM168A, FAM89A, FAU, FBP1, FBXO34, FCER1G, FCGR2A, FCGR3A, FCGRT, FCHSD2, FCN1, FGD4, FGL2, FGR, FIS1, FKBP2, FKBP5, FLNA, FLVCR2, FMN1, FMNL2, FN1, FNBP1, FNDC3A, FNDC3B, FNIP2, FOS, FOXK2, FOXN3, FOXO1, FOXO3, FOXP1, FPR1, FPR2, FRMD4A, FRYL, FTL, FUS, FXYD5, FYB1, G0S2, GAB2, GABARAP, GABARAPL1, GADD45B, GAPDH, GAREM1, GAS7, GATAD2A, GATAD2B, GCA, GHITM, GK, GLDN, GLG1, GLIPR2, GLRX, GLUL, GM2A, GMFG, GNA12, GNA13, GNA15, GNAI2, GNAQ, GNAS, GNB1, GNB2, GNG5, GOLGA4, GPATCH8, GPBP1, GPCPD1, GPD2, GPNMB, GPR183, GPRIN3, GPSM3, GPX1, GPX3, GPX4, GRB2, GRINA, GRK3, GRN, GSK3B, GSN, GSTK1, GSTO1, GSTP1, GUK1, GYPC, H2AZ1, H3-3A, H3-3B, HADHB, HAVCR2, HBEGF, HCLS1, HCST, HEATR5B, HECTD1, HERC1, HEXB, HGSNAT, HIF1A, HINT1, HIPK2, HLA-A, HLA-B, HLA-C, HLA-DMB, HLA-DPA1, HLA-DPB1, HLA-DQA1, HLA-DQA2, HLA-DQB1, HLA-DRA, HLA-DRB1, HLA-DRB5, HLA-E, HMGN1, HMOX1, HNMT, HNRNPA0, HNRNPC, HNRNPH1, HNRNPK, HNRNPU, HOOK3, HPGD, HS3ST4, HSBP1, HSP90AA1, HSP90AB1, HSP90B1, HSPA1A, HSPA1B, HSPA5, HSPA9, HSPB1, HSPD1, HSPE1, ID2, IDH1, IFI27L2, IFI6, IFITM10, IFITM2, IFITM3, IFRD1, IGF2R, IKZF1, IL1R2, IL3RA, IL6ST, INPP5A, IQGAP2, IQSEC1, IRAK3, IRS2, ISG15, ITCH, ITGAX, ITGB1, ITPR1, ITPR2, ITSN2, JAK1, JARID2, JMJD1C, JPT1, JTB, JUN, JUNB, KANSL1, KCNAB2, KCNMA1, KCTD20, KDM4C, KDM6A, KHDRBS1, KIF13A, KLF6, KMT2C, KMT2E, KRTCAP2, KTN1, KYNU, LAIR1, LAMP1, LAMP2, LAMTOR1, LAMTOR2, LAMTOR4, LAMTOR5, LAP3, LAPTM4A, LAPTM5, LARP4B, LATS2, LCOR, LCP1, LCP2, LDHA, LDLRAD3, LGALS1, LGALS3, LGALS9, LGMN, LIMS1, LIPA, LITAF, LMNA, LPL, LPP, LRMDA, LRP1, LRPAP1, LRRFIP1, LRRFIP2, LSAMP, LSP1, LST1, LTA4H, LUC7L2, LY6E, LY96, LYZ, MACF1, MACROH2A1, MALT1, MAML2, MAMLD1, MAN1A1, MANBA, MAP1LC3B, MAP2K1, MAP3K2, MAP3K8, MAP4K3, MAPK6, MAPK8, MAPKAPK2, MARCKS, MARCO, MB21D2, MBNL2, MBP, MCEMP1, MCF2L2, MCTP2, MCUB, MDM2, MECP2, MED13, MED13L, METTL9, MFSD1, MGAT1, MGAT5, MGST2, MGST3, MICOS10, MICOS13, MIS18BP1, MITF, MKLN1, MLLT10, MMP19, MNDA, MOB1A, MOB3B, MORF4L1, MPHOSPH6, MPP1, MRC1, MRPL23, MRPL41, MRPL52, MRPS21, MRTFA, MS4A4A, MS4A6E, MSN, MSR1, MSRA, MT-ND6, MTDH, MTHFD1L, MTMR3, MTPN, MTSS1, MXD1, MYDGF, MYH9, MYL12A, MYL12B, MYL6, MYO9B, MZT2B, N4BP2L2, NAA38, NACA, NAIP, NAMPT, NBDY, NBPF14, NBPF19, NBPF26, NCEH1, NCF2, NCOA1, NCOA2, NCOA3, NCOR1, NDUFA1, NDUFA13, NDUFA2, NDUFA3, NDUFA6, NDUFB1, NDUFB10, NDUFB11, NDUFB2, NDUFB3, NDUFB4, NDUFB7, NDUFB9, NDUFC2-KCTD14, NDUFS3, NDUFS5, NDUFS6, NDUFS8, NDUFV2, NEDD8-MDP1, NEK6, NEK7, NEMF, NENF, NF1, NFAM1, NFKBIA, NICOL1, NLRP3, NME1-NME2, NOP10, NOP53, NOTCH2, NPC2, NPIPB3, NPIPB4, NPIPB5, NPLOC4, NPM1, NR3C1, NR4A3, NSMAF, NSMCE2, NT5C2, NUCB1, NUCKS1, NUMB, NUP214, NUP98, NUPR1, OAZ1, OLR1, OOEP, OSBPL8, OSCAR, OST4, OSTC, OXR1, OXSR1, PABPC1, PACSIN2, PAFAH1B1, PAG1, PAN3, PAPSS2, PARK7, PARVB, PBRM1, PCBP2, PCED1B, PCNX1, PDE3B, PDE4A, PDE4B, PDE4D, PDE4DIP, PDE8A, PDIA3, PDK4, PDS5A, PDXDC1, PDXK, PEBP1, PECAM1, PEDS1-UBE2V1, PELI1, PET100, PFDN2, PFDN5, PFKFB3, PFN1, PGD, PGK1, PGS1, PHACTR1, PHF20, PHLDA3, PHPT1, PIAS1, PICALM, PID1, PIK3CB, PIK3R5, PITPNA, PITPNC1, PKM, PKP2, PLAAT3, PLAC8, PLBD1, PLCB1, PLD3, PLEKHA6, PLEKHA7, PLEKHB2, PLIN2, PLP2, PLSCR1, PLXDC2, PMP22, PNISR, PNPLA6, PNRC1, POLD4, POLR2L, POMP, POR, PPARD, PPARG, PPDPF, PPIA, PPP1R12A, PPP6R3, PPT1, PRDX5, PREX1, PRKAG2, PRKCB, PRKCE, PRPF40A, PRR13, PRRC2C, PSAP, PSMA4, PSMA7, PSMB1, PSMB3, PSMB6, PSMB7, PSME1, PSME2, PTCD1, PTEN, PTK2B, PTMA, PTMS, PTPN1, PTPRE, PTPRJ, PUM1, PUM2, PYCARD, QKI, RAB10, RAB11FIP1, RAB13, RAB2A, RAB31, RAB7A, RAB8B, RAC1, RACK1, RAD51B, RAF1, RALA, RAN, RAP1B, RAP2B, RAPGEF1, RARA, RASA1, RASAL2, RASGEF1B, RASSF3, RBFOX2, RBM25, RBM3, RBM47, RBM6, RBM8A, RBPJ, RBX1, RC3H1, RERE, RETN, REV3L, RGCC, RGPD5, RGPD8, RGS1, RGS2, RHBDF2, RHEB, RHOB, RHOG, RHOQ, RIC1, RILPL2, RIN3, RIPK2, RNASE1, RNASE2, RNASE6, RNASEK, RNF111, RNF144B, RNF145, RNF181, RNH1, ROMO1, RPL10, RPL10A, RPL11, RPL12, RPL13, RPL13A, RPL14, RPL15, RPL17-C18orf32, RPL18, RPL18A, RPL19, RPL21, RPL22, RPL23, RPL23A, RPL24, RPL27, RPL27A, RPL28, RPL29, RPL3, RPL30, RPL31, RPL32, RPL34, RPL35, RPL35A, RPL36, RPL36A, RPL36AL, RPL37, RPL37A, RPL38, RPL39, RPL4, RPL41, RPL5, RPL6, RPL7, RPL7A, RPL8, RPL9, RPLP0, RPLP1, RPLP2, RPS10-NUDT3, RPS11, RPS12, RPS13, RPS14, RPS15, RPS15A, RPS16, RPS17, RPS18, RPS19, RPS2, RPS20, RPS21, RPS23, RPS24, RPS25, RPS26, RPS27, RPS27A, RPS27L, RPS28, RPS29, RPS3, RPS3A, RPS4X, RPS4Y1, RPS5, RPS6, RPS7, RPS8, RPS9, RPSA, RREB1, RSU1, RTN3, RTN4, RUNX1, S100A10, S100A11, S100A12, S100A13, S100A4, S100A6, S100A8, S100A9, SAMSN1, SAP18, SARNP, SBF2, SCP2, SDC2, SDCBP, SDCCAG8, SEC11A, SEC14L1, SEC31A, SEC61B, SEC61G, SELENOF, SELENOK, SELENOW, SEM1, SERF2, SERINC1, SERINC5, SERP1, SERPINA1, SERPINB1, SESTD1, SETD2, SETX, SF3B5, SF3B6, SFMBT2, SFT2D1, SGK1, SGMS1, SGMS2, SH2B3, SH3BGRL, SH3BGRL3, SH3BP5, SH3KBP1, SIK2, SIK3, SIPA1L1, SKI, SKIL, SKP1, SLC11A1, SLC16A10, SLC19A2, SLC1A3, SLC25A13, SLC25A3, SLC25A37, SLC25A5, SLC25A6, SLC27A4, SLC35F1, SLC43A2, SLC44A1, SLC49A4, SLC7A7, SLC8A1, SLCO2B1, SLCO3A1, SLIRP, SMAP2, SMARCC1, SMCHD1, SMCO4, SMDT1, SMG6, SMIM30, SMS, SND1, SNRPB2, SNRPD2, SNRPG, SNTB1, SNU13, SNX10, SNX27, SNX3, SNX8, SNX9, SOAT1, SOCS3, SON, SOS2, SPAG9, SPCS2, SPCS3, SPG11, SPG21, SPI1, SPIDR, SPN, SPPL3, SRGAP1, SRGAP2B, SRGAP2C, SRGN, SRP14, SRPK2, SRSF11, SRSF3, SRSF4, SSBP1, SSH2, SSR2, SSR3, SSR4, ST13, STAC, STAG2, STARD13, STEAP1B, STK10, STK24, STK3, STMP1, STRN3, STX3, STX5, STX8, STXBP2, SUB1, SULF2, SUMF1, SUPT6H, SVIL, SYAP1, SYK, SYNGR2, SYTL3, TAF15, TAGLN2, TALDO1, TANC2, TANK, TAOK1, TAOK3, TBC1D14, TBC1D22A, TBC1D5, TBC1D8, TBCA, TBK1, TBXAS1, TCF12, TCF7L2, TCIRG1, TENT2, TENT4B, TET2, TEX14, TG, TGFBI, TGIF1, TGOLN2, THBD, THRAP3, THSD4, TIAM1, TIMM13, TIMM8B, TIMP2, TKT, TLE4, TLK2, TLN1, TMA7, TMBIM6, TMED10, TMED2, TMED5, TMED9, TMEM123, TMEM147, TMEM160, TMEM167A, TMEM219, TMEM258, TMEM50A, TMEM52B, TMEM59, TMOD3, TMSB10, TMSB4X, TNFSF12-TNFSF13, TNRC6B, TNS3, TOB1, TOM1, TOMM7, TPI1, TPM3, TPM4, TPP1, TPRG1, TPT1, TRA2A, TRAF3, TRAM1, TRAPPC10, TRAPPC9, TREM1, TREM2, TRIP12, TRIR, TRMT112, TRPS1, TSC22D3, TSPAN14, TSPO, TTC19, TTC3, TTC7A, TXN, TXNDC17, TXNIP, TXNRD1, TYROBP, UBA52, UBAC2, UBASH3B, UBC, UBE2E2, UBE2K, UBE2R2, UBL3, UBL5, UBR5, UBXN4, UIMC1, UQCC5, UQCR10, UQCRB, UQCRFS1, UQCRH, UQCRQ, USP15, USP3, USP36, UVRAG, UXT, VAMP8, VASP, VAT1, VCAN, VDAC1, VIM, VMP1, VPS13B, VRK2, VSIG4, WAC, WDFY2, WDFY3, WDR1, WDR26, WNK1, WWOX, XBP1, XRCC6, XYLT1, YBX1, YBX3, YME1L1, YTHDF3, YWHAB, YWHAG, YWHAH, ZBTB16, ZBTB20, ZDHHC20, ZEB2, ZFAND3, ZFAND5, ZFAND6, ZFC3H1, ZFHX3, ZFP36, ZHX2, ZMYM2, ZNF207, ZNF331, ZNF644, ZNF706, ZSWIM6
